Paper: PMC5210316 (part 1 of 3)
Gene lists read by software from the paper's tables and supplementary files (Rummagene). Names were converted to human gene symbols, whatever the organism studied; row order is not kept.

Column: 12859_2016_1432_MOESM2_ESM.xls-gDNA_VS_siADAR-gene_id
Genes (1093): AAGAB AAMDC AASS ABCC10 ACAD10 ACBD7 ACVR1B ADAM22 ADAMTS1 ADARB1 ADGRL1 ADGRV1 ADNP ADRM1 AEBP2 AFF4 AFG2A AFMID AGFG1 AGO3 AHI1 AHNAK2 AHR AK3 AKAP1 AKIRIN2 AKR7A2 AKR7A3 AKT2 AKT3 ALDH7A1 ALG10 ALG12 ALG8 ALYREF AMD1 AMOTL1 ANAPC16 ANAPC5 ANAPC7 ANKRD13A ANKRD36 ANKRD36C ANP32A AP1S1 APEX1 API5 APOOL APP ARHGDIA ARHGEF26 ARHGEF39 ARIH1 ARL15 ARL5B ARMC10 ARMC9 ASAP1 ASH1L ASRGL1 ASS1 ATAD2 ATAD5 ATF2 ATF3 ATG10 ATG12 ATG2A ATP2A2 ATP7B ATPSCKMT ATXN1 AURKA AUTS2 AVL9 B3GALNT2 BASP1 BCAS4 BCL10 BCL2L14 BCR BDP1 BEND6 BIVM BKGD BLM BLTP3B BMAL2 BMP7 BMPR1A BORA BPNT1 BRCA1 BRCA2 BRCC3 BRF1 BRI3BP BRIP1 BTBD9 BTF3L4 BTN2A2 BUB3 C11orf58 C15orf40 C17orf75 CABIN1 CACNA1C CACNA2D1 CACNB2 CADM1 CALCOCO2 CAMK4 CAND1 CARD10 CBFA2T2 CBX5 CCAR1 CCDC125 CCDC134 CCDC157 CCDC74B CCDC88A CCDC97 CCT5 CCT8 CD164 CD46 CDC42BPA CDC42EP1 CDC42SE2 CDC5L CDCA7L CDH2 CDK12 CDKN2A CDS2 CEACAM19 CELF1 CENATAC CENPC CENPH CENPI CENPL CENPM CENPN CEP104 CEP170 CEP57L1 CEP78 CEP89 CFAP418 CHAF1A CHAF1B CHD1 CHD7 CHMP5 CHPF CHPT1 CKAP2 CLIP1 CLPB CLPX CLSPN CLSTN1 CLYBL CMBL CNBP CNIH3 CNN3 CNOT2 COCH COG5 COG7 COG8 COL18A1 COL6A3 COQ4 COTL1 COX15 COX18 CREB5 CRHR1 CROCC CSAD CSK CSNK1D CSNK1E CSRNP3 CTH CUL1 CYFIP2 CYP2R1 CYREN DARS2 DAZAP1 DBF4 DCAF16 DCLRE1C DCTN4 DDHD2 DDOST DDX11 DDX17 DDX24 DDX39A DDX42 DDX46 DDX55 DEAF1 DEK DEPTOR DFFA DGCR6 DGCR6L DHDDS DHTKD1 DHX9 DICER1 DIDO1 DIMT1 DIP2C DIS3 DISP1 DLGAP5 DLST DLX2 DMAC2L DNAH14 DNAJA3 DNAJB1 DNAJC21 DNAJC24 DNAJC9 DNASE1 DNM1 DNM1L DNMT1 DOCK4 DPY19L2 DPY19L4 DPYSL2 DRG1 DSN1 DTX2 DYM DYNC1H1 DYNC2I1 EDC3 EEF1A1 EEF1D EEF2 EFCAB11 EFNA5 EID2B EIF2AK2 EIF2B1 EIF2S3 EIF3D EIF3I EIF3K EIF3L EIF3M EIF4ENIF1 EIF4G3 ELOF1 ELOVL5 EMB EMC1 EMP2 ENAH ENDOV ENO3 ENOSF1 ENSA EOGT EP400 ERBB4 ERC1 ESYT2 EXOC8 EXOG EXOSC2 EYA3 EZH1 FADS2 FAF2 FAHD2B FAM120B FAM133B FAM167A FAM20B FAM216A FAM90A1 FAM91A1 FAR1 FBRSL1 FBXL14 FBXL15 FBXL20 FBXW8 FCF1 FEM1C FGFRL1 FHAD1 FKBP3 FLVCR1 FLYWCH1 FOCAD FOXN4 FOXRED2 FRMPD4 FSCN1 FSD1 FUBP3 FUNDC2 GABPB2 GALNT2 GAREM1 GART GATD1 GCC2 GCFC2 GCN1 GEMIN8 GGA2 GGCX GGPS1 GIGYF1 GINS1 GINS4 GJC1 GK5 GLO1 GMPS GNAS GNB4 GNE GNGT1 GNL3L GNPNAT1 GOLGA7 GON4L GOSR1 GPALPP1 GPATCH11 GPATCH2L GPI GPN2 GPSM2 GPT2 GRB14 GRIA1 GRK3 GRSF1 GSE1 GSR GTF2IRD1 GTPBP10 GTPBP4 H1-2 H2AZ2 H2BC11 H4C3 HAPSTR1 HAUS2 HAUS5 HBP1 HBS1L HCFC1 HCFC2 HDAC2 HDGFL2 HDIP1 HDLBP HECTD4 HELLS HERC2 HES1 HEXB HILPDA HINT1 HIVEP2 HJURP HK2 HLTF HMGB2 HMGN3 HNRNPA1L2 HNRNPA2B1 HNRNPAB HNRNPLL HNRNPR HOMER1 HOMER2 HP1BP3 HPS4 HSPA4L HYCC2 IBA57 ICE2 IDE IFITM3 IGF2BP1 IGF2BP2 IGHMBP2 IGSF3 IKZF3 ILF3 IMMP1L IMMP2L INIP INPP5B INTS11 INTS7 INTS8 IPO9 IQCB1 IRAK1BP1 IRAK4 ISG20L2 IST1 ITGB3BP JAKMIP1 KANSL1 KANSL3 KAT6A KAT8 KCNQ5 KCTD13 KCTD15 KDM5A KDM5C KIAA0586 KIAA1586 KIF11 KIF27 KIF3C KLHL11 KLHL27 KLHL36 KNL1 KNOP1 KNSTRN KRR1 KRT8 KXD1 L2HGDH LARP1 LARP4 LARS1 LHFPL3 LIAS LIMD1 LMLN LNPK LONP1 LONP2 LRCH3 LRIG2 LRPAP1 LRRC14 LRRC58 LRRTM2 LSM11 LSM14A LSM4 LSM7 LTAP1 LUC7L3 LYRM7 MACROH2A1 MAD2L1 MAGED2 MAGT1 MAK MALSU1 MALT1 MAML2 MAN1B1 MAP3K2 MAP4K5 MAPK13 MAPK1IP1L MAPKAP1 MARK3 MATR3 MAVS MBTD1 MCM10 MCM3 MCM3AP MCM5 MCOLN2 MCOLN3 MCUR1 MDC1 MDM2 MDM4 MDN1 MED13 MED18 MEF2A MELK MET METTL14 METTL2A METTL2B METTL6 METTL8 MFSD11 MGAT5 MGME1 MICAL3 MICALL1 MIER2 MIS18A MIS18BP1 MKI67 MKLN1 MLLT3 MLXIP MMACHC MORN1 MPHOSPH8 MR1 MRE11 MRPL42 MRPS10 MRPS18A MRPS30 MRTFB MSTO1 MTCH1 MTCL2 MTERF1 MTF2 MTFR1 MTHFD1 MTIF3 MTMR12 MTSS2 MXI1 MYBL2 N4BP2L2 NAP1L1 NAP1L4 NASP NBEA NBPF1 NBPF3 NCAPG NCOA6 NDC80 NDUFA10 NDUFB7 NDUFS1 NDUFV3 NEIL1 NEMP1 NFAT5 NFATC2IP NFIA NFIX NFX1 NHSL1 NIBAN1 NIF3L1 NIFK NIPSNAP2 NKTR NLGN3 NMT2 NOC3L NOL11 NOM1 NOP58 NOTCH2 NPIPA5 NPIPB5 NPM1 NR1D2 NR2C1 NR2F1 NR2F2 NSD3 NSRP1 NSUN3 NSUN4 NSUN5 NUCKS1 NUDT10 NUFIP2 NUMBL NUP153 NUP155 NUP205 NUP43 NUP50 NUP54 NXN ODF2L OGA OPA3 ORC2 ORMDL2 OSBPL8 OSBPL9 P3H4 PAFAH1B1 PAICS PAIP2 PAK2 PALB2 PANK2 PAPOLA PAQR3 PARD6B PARD6G PARN PAWR PBX1 PCCB PCDH7 PDCD2L PDCD5 PDE10A PDE3A PDE4DIP PDP2 PDPR PDXDC1 PDZD8 PEX26 PFAS PGGT1B PGPEP1 PHACTR4 PHAX PHC2 PHF3 PHIP PHYKPL PI4KA PIAS4 PIGT PIK3C2A PIK3R1 PIK3R3 PILRB PIP5K1A PITPNB PKD1 PLA2G4C PLAA PLCG2 PLCXD1 PM20D2 PNPO POGZ POLD2 POLDIP3 POLH POLK POLM POLR1D POLR1E POLR1G POLR2A POLR2D POLR2E POLR3D POPDC1 PPHLN1 PPIH PPIL4 PPM1K PPP1R12B PPP1R15A PPP2R3B PRDM15 PRKAR2A PRKD3 PRKG1 PRMT6 PRPF19 PRPF38A PRRC2C PSIP1 PSMB2 PSMD11 PSMD4 PSMD7 PSME3IP1 PTCH1 PTER PTGES3 PTPA PTPN14 PTPRG PUF60 PUM1 PUM3 PUS1 R3HDM2 RAB10 RAB6B RAB8A RABEP1 RACK1 RAD1 RAD51B RAD52 RAI1 RANBP3 RAP1B RASA1 RBBP4 RBM20 RBM26 RBM3 RBM39 RBM48 RBM5 RBMX RBSN RCC1 RCC2 RCL1 RFC3 RFWD3 RHBDD1 RIF1 RINT1 RIOX2 RMND5B RNF11 RNF113A RNF114 RNF213 RNF34 RNF8 RNFT2 RNPS1 ROBO2 ROBO3 RORA RPAIN RPAP2 RPE RPL10 RPL11 RPL12 RPL14 RPL19 RPL27A RPL30 RPL32 RPL34 RPL37 RPL37A RPL38 RPL5 RPL7A RPL7L1 RPLP1 RPP30 RPS12 RPS16 RPS19 RPS2 RPS20 RPS27A RPS29 RPS3 RPS6 RPS7 RPS9 RRBP1 RRP36 RSPH3 RSRC2 RTKN2 RUBCNL SAFB SAMD5 SARS1 SART3 SASS6 SCMH1 SCO1 SDCCAG8 SDE2 SDHA SDHAF4 SDHC SEC24A SEC31A SELENOF SELENOO SEMA6A SENP6 SEPTIN2 SERBP1 SETD5 SFPQ SFT2D2 SGF29 SGO1 SGPP2 SGTB SHISA2 SHTN1 SIDT1 SIM2 SIMC1 SIRPA SIRT2 SKP2 SLC12A6 SLC20A2 SLC22A5 SLC25A27 SLC25A29 SLC25A32 SLC25A37 SLC25A6 SLC26A2 SLC31A1 SLC35D4 SLC35E2B SLC35E3 SLC35F5 SLC36A4 SLC38A1 SLC39A6 SLC7A1 SLC7A2 SLC9A7 SLC9D1 SLFN13 SMAD5 SMIM14 SMPD4 SMURF2 SNAP23 SNAPC1 SND1 SNRNP48 SNRPD1 SNRPD3 SNX25 SOBP SON SPACA9 SPAG9 SPC24 SPRYD7 SPTBN2 SRA1 SREBF2 SRP9 SRPK1 SRRM2 SRSF7 SSBP1 SSR3 ST7L STEEP1 STIM1 STK10 STK25 STK4 STOX2 STRIP2 STX2 SUGT1 SUPT16H SYAP1 SYNJ2BP TAF1D TAF6 TAF8 TARBP1 TARDBP TASOR TASOR2 TBC1D23 TBCD TBL1X TBP TCEANC2 TCERG1 TCF3 TCFL5 TCP11L1 TET1 TFAP2A TFDP2 THAP12 THOC5 THRAP3 THUMPD2 THUMPD3 TIAL1 TIAM2 TIMELESS TIMM50 TIMM8A TIPIN TJP1 TLCD2 TLK2 TM9SF2 TMED4 TMEM120B TMEM165 TMEM167B TMEM209 TMOD3 TMPO TMT1A TMTC4 TNFRSF13C TNRC18 TNRC6A TOP2A TOP2B TOP3A TPH1 TPM4 TPT1 TRA2B TRIM27 TRIM38 TRIM56 TRIT1 TRMT2B TSC22D1 TSC22D3 TSEN2 TSLIG3C TSR1 TTC19 TTC28 TTC9C TTF2 TUBA1B TUBA1C TUBB TUBG2 TULP3 TUT4 TVP23B TXNDC9 UACA UBA2 UBAC2 UBC UBE2E1 UBE2E2 UBE2E3 UBE2G2 UBOX5 UBQLN1 UBXN7 UCHL1 UCK2 UGGT1 UPF3A UPK3B UQCRFS1 USP11 USP15 USP24 USP4 USP47 VCAN VEGFA VGLL3 VHL VPS29 VPS41 VPS53 VTI1A WAC WDR12 WDR26 WDR33 WDR4 WDR73 WDR74 WEE1 WNK1 WSB1 XBP1 XIAP XKR6 XPNPEP3 XPO7 XRCC2 XRCC5 XTBD1 YIPF4 YLPM1 YY1 ZBTB46 ZBTB7A ZDHHC20 ZDHHC8 ZEB2 ZFP14 ZFP30 ZFP64 ZFP82 ZFR ZHX3 ZKSCAN3 ZMYM1 ZNF100 ZNF101 ZNF146 ZNF155 ZNF205 ZNF226 ZNF227 ZNF234 ZNF25 ZNF254 ZNF260 ZNF264 ZNF267 ZNF283 ZNF302 ZNF324B ZNF329 ZNF33A ZNF346 ZNF367 ZNF382 ZNF383 ZNF397 ZNF420 ZNF425 ZNF431 ZNF440 ZNF445 ZNF516 ZNF526 ZNF527 ZNF543 ZNF546 ZNF554 ZNF555 ZNF557 ZNF566 ZNF568 ZNF569 ZNF57 ZNF570 ZNF571 ZNF573 ZNF577 ZNF587 ZNF594 ZNF611 ZNF614 ZNF621 ZNF638 ZNF669 ZNF675 ZNF678 ZNF703 ZNF708 ZNF711 ZNF714 ZNF724 ZNF780A ZNF780B ZNF782 ZNF792 ZNF793 ZNF823 ZNF83 ZNF850 ZNF875 ZNF891 ZNF91 ZNG1B ZSCAN18 ZSCAN21 ZSCAN23 ZYG11A ZYG11B

Column: 12859_2016_1432_MOESM2_ESM.xls-gDNA_VS_siApo-gene_id
Genes (1431): AADAT AAMDC AARS1 AASS ABCA5 ABCF1 ABHD11 ABHD18 ABL2 ACAD9 ACBD7 ACVR1B ADAM19 ADAM22 ADAMTS1 ADAT2 ADGRL1 ADGRL2 ADGRV1 ADNP ADSS2 AEBP2 AFF4 AFG2A AFMID AGAP3 AGO3 AGTPBP1 AHCY AHI1 AHR AK3 AKAP1 AKAP10 AKAP6 AKR7A2 AKR7A3 AKT2 AKT3 ALCAM ALDH6A1 ALG10 ALG12 ALG13 ALG6 ALG8 ALYREF AMD1 ANAPC16 ANAPC5 ANAPC7 ANGEL2 ANKDD1B ANKIB1 ANKRD10 ANKRD16 ANKRD17 ANKRD28 ANKRD36 ANKRD36C ANO5 ANP32A AP1S3 AP2B1 APAF1 APOOL ARHGAP17 ARHGAP35 ARHGDIA ARHGEF26 ARHGEF39 ARID4B ARIH1 ARIH2 ARL14EP ARMC10 ARPC2 ARRDC1 ASAP1 ASCC2 ASS1 ATAD3B ATAD5 ATF3 ATF7IP ATG12 ATM ATP11A ATP5F1A ATP5MC2 ATPAF1 ATXN3 AUNIP AURKA AUTS2 AVL9 AZIN1 B3GALNT2 BASP1 BAZ1B BCAS2 BCAS4 BCOR BDP1 BICD1 BIRC6 BIVM BKGD BLCAP BLM BLTP3B BMAL2 BMP7 BPNT1 BRCA2 BRCC3 BRF1 BRI3BP BRIP1 BTBD2 BTBD3 BTF3L4 BUB3 C11orf58 C15orf40 C17orf67 C17orf75 C19orf25 C19orf47 C1orf52 C21orf58 C3orf38 CABIN1 CACNA1C CACNA2D3 CADM1 CALCOCO2 CAND1 CAPN15 CARD8 CARHSP1 CBFA2T2 CBX5 CCAR1 CCDC125 CCDC18 CCDC8 CCDC85C CCDC91 CCNYL1 CCT5 CCT6A CCT8 CD46 CDC27 CDC42BPA CDC6 CDCA7L CDH2 CDK12 CDKL1 CDS2 CEACAM19 CEBPZOS CELF1 CENATAC CENPC CENPF CENPH CENPI CENPL CENPM CENPN CENPO CENPV CEP104 CEP170 CEP78 CEP83 CEP89 CEP97 CFL1 CHAF1A CHAF1B CHD1 CHEK1 CHP1 CHST11 CHTOP CISD1 CKAP2 CKB CLASP2 CLASRP CLMN CLN8 CLPB CLPTM1L CLPX CLSPN CLSTN1 CLYBL CMC2 CNBP CNIH4 CNPY3 COA1 COA4 COG5 COG7 COG8 COL25A1 COL4A2 COL6A3 COMT COQ4 COQ8A COX11 COX15 COX18 CPSF6 CREB5 CREBBP CRHR1 CRK CRLF3 CROCC CSNK1A1 CSNK1D CSNK1E CSNK1G3 CSNK2A2 CTBP1 CTDSPL2 CTPS1 CTSB CYCS CYP20A1 CYP2R1 DARS2 DAZAP1 DBF4 DBT DCAF16 DCAKD DCTN4 DCTPP1 DCUN1D4 DCUN1D5 DDB1 DDHD2 DDOST DDRGK1 DDX11 DDX17 DDX19A DDX39A DDX46 DDX55 DEAF1 DEGS1 DEK DENND10 DENND4B DENND5B DENND6A DFFA DGCR6 DGCR6L DGKH DHFR DHTKD1 DHX32 DHX34 DHX9 DIAPH3 DIDO1 DIMT1 DIP2C DIS3 DLST DMAC2L DMTF1 DMXL1 DNAH14 DNAJA3 DNAJB1 DNAJC21 DNAJC24 DNAJC9 DNM1 DNM1L DNMT1 DPY19L4 DR1 DRG1 DTL DTWD2 DUSP19 DYNC2H1 DYRK4 DZIP1 E2F3 EBPL ECI1 EEF1A1 EEF1B2 EEF1D EEF2 EEF2K EFCAB8 EFNA5 EID2B EIF2AK2 EIF2B1 EIF2B2 EIF2S3 EIF3D EIF3J EIF3K EIF3M ELF2 ELF4 ELOVL2 ELOVL5 ELP2 ELP6 EMB EMC1 ENAH ENDOV ENO1 ENO3 ENOSF1 ENPP4 ENSA EPB41L2 EPHA7 EPS15 ERBB4 ERC1 ERCC8 ESCO2 ESYT2 EWSR1 EXD3 EXO1 EXOC8 EXOG EXOSC10 EXOSC2 EXT1 EYA4 FADS2 FAM135A FAM161A FAM20B FAM216A FAM217B FAM3C FAM91A1 FANCA FANCB FANCD2 FANCL FAR1 FASN FAT3 FBXL18 FBXL20 FBXL4 FBXO17 FBXO5 FBXO9 FBXW8 FCF1 FEM1A FEM1B FGF9 FGFR3 FKBP3 FKBP8 FLNB FMN2 FOXN4 FOXO1 FOXO3 FOXRED2 FREM2 FRMPD4 FTH1 FUBP1 FYCO1 FZD3 GABPB2 GAN GARRE1 GART GAS2L3 GAS6 GATA6 GATD1 GCFC2 GCN1 GDAP2 GDPD1 GEMIN4 GEMIN8 GFPT1 GFRA1 GGA2 GGCX GINM1 GINS1 GINS2 GINS4 GJC1 GK GK5 GLMN GLS GM2A GMCL1 GMPS GNAL GNAS GNB1 GNB4 GNE GNGT1 GNL3 GNL3L GNPNAT1 GOLGA3 GOLGA7 GOPC GOSR1 GPALPP1 GPAT4 GPATCH11 GPATCH2L GPATCH8 GPBP1L1 GPC6 GPI GPN2 GPR135 GPR63 GPSM2 GRB14 GRK3 GRSF1 GSPT1 GSR GTF2H3 GTF2IRD1 GTPBP10 GTPBP4 GTPBP6 GUF1 GXYLT2 H1-2 H2AZ2 H2BC11 H4C3 H6PD HACE1 HADH HAPSTR1 HAUS2 HBP1 HDAC2 HDDC2 HDGFL2 HDIP1 HEATR3 HECTD4 HELB HELLS HEXB HILPDA HINT1 HIVEP2 HLTF HM13 HMGA2 HMGB2 HMGCS1 HMGXB4 HNRNPA1L2 HNRNPA2B1 HNRNPC HNRNPF HNRNPK HNRNPR HOMER2 HP1BP3 HPS4 HSPA4L HSPD1 HUWE1 HYCC2 ICE2 ICMT IDH2 IFI27L1 IFT22 IGFBP7 IKZF3 ILF3 IMMP1L IMMP2L INIP INPP4A INTS11 INTS7 IQCB1 IRAK1 IRAK1BP1 ISG15 ISG20L2 ITFG2 ITGAV ITGB3BP IVD JAKMIP2 KAT7 KAT8 KATNBL1 KCNQ5 KCTD15 KDM2A KDM2B KDM5A KDM5C KIAA0930 KIAA1143 KIAA1586 KIAA1958 KICS2 KIF1C KIF3C KIFC1 KLHL11 KLHL15 KLHL2 KLHL22 KLHL27 KLHL42 KLHL8 KMT5A KNL1 KNOP1 KNSTRN KNTC1 KPNA4 KRR1 L2HGDH LAMA4 LAMTOR2 LARP1 LARS1 LCLAT1 LGALS3 LGR5 LHFPL3 LIAS LIG3 LIMD1 LMNB1 LMNB2 LNPEP LNPK LONP1 LONP2 LONRF2 LONRF3 LRCH3 LRIG2 LRPPRC LRRC47 LRRC57 LRRFIP1 LRRTM4 LSM11 LSM14A LSM14B LTBP1 LUC7L LUC7L3 LYRM2 LYRM7 LYST LZIC LZTS2 MACROH2A1 MAD2L1 MAGI3 MAGT1 MAK MALT1 MAN1A1 MAN1B1 MAP3K7 MAP7D3 MAPK13 MAPK14 MAPK1IP1L MARK3 MATR3 MAVS MBD1 MBD5 MCM3AP MCM4 MCM8 MCMBP MCOLN2 MCOLN3 MCUR1 MDC1 MDM2 MDM4 MED13 MED17 MED18 MED21 MED22 MED27 MED28 MED29 MED9 MEF2A MELK METTL14 METTL15 METTL23 METTL2A METTL2B METTL6 METTL8 MEX3B MFSD11 MFSD12 MGAT4A MGAT5 MGME1 MICALL1 MICU2 MIS12 MIS18A MKI67 MKLN1 MLLT10 MLLT3 MLXIP MMACHC MMS22L MON2 MORC2 MORF4L1 MORN1 MPHOSPH8 MPRIP MR1 MRE11 MRPL42 MRPS10 MRPS27 MRPS30 MRTO4 MSANTD4 MSTO1 MTARC1 MTARC2 MTCH1 MTCL2 MTERF1 MTHFD1L MTIF3 MTMR12 MTOR MTPAP MTR MXRA7 MYBL2 MYCBP2 MYO6 N4BP2L2 NAA20 NAA50 NAP1L1 NASP NBEA NBPF1 NBPF3 NBR1 NCAPD2 NCAPG NCBP3 NCKAP1 NCOA3 NCOA5 NCOA6 NCOR2 NCR3LG1 NDC80 NDE1 NDUFB1 NDUFS1 NDUFV3 NEBL NEIL1 NEO1 NF1 NFATC2IP NFIA NFX1 NGRN NHERF2 NHSL1 NIBAN1 NMT2 NOC3L NOCT NOL11 NOM1 NOP58 NOPCHAP1 NOTCH2 NPLOC4 NPM1 NR2F2 NSRP1 NSUN3 NSUN4 NT5C3B NUCKS1 NUCLEOLIN NUDT10 NUDT19 NUF2 NUMBL NUP155 NUP205 NUP43 NUP50 NUP54 NUP98 ODF2L OGA OIP5 OLA1 OPA3 ORC1 ORC2 ORC5 ORC6 OSBPL8 OSBPL9 OSGEPL1 OXR1 P3H4 P4HB PABPC4 PAFAH1B1 PAICS PAIP2 PAIP2B PAM PANK2 PAPOLA PAQR5 PARD3 PARN PARP1 PARPBP PASK PATJ PAWR PBX1 PBX3 PCCB PCDH19 PCDH7 PCMTD1 PCYOX1L PCYT1A PDCD11 PDCD4 PDCD5 PDE12 PDE3A PDE4DIP PDP2 PDS5B PDXDC1 PDZD8 PEBP1 PEG10 PEX26 PFAS PGAP1 PGGT1B PGK1 PGM2 PGPEP1 PHACTR4 PHAX PHC2 PHF14 PHF7 PHIP PHKA1 PHRF1 PHYKPL PI4KA PIAS4 PIGM PIGX PIK3C2A PILRB PIP4K2A PIP5K1A PITPNB PKD1 PKD2 PKN2 PKNOX1 PLCG2 PLCXD1 PLD3 PLEKHB2 PLPBP PLPP5 PNPLA3 PNPO PNPT1 POFUT1 POGZ POLA1 POLA2 POLDIP3 POLH POLK POLR1A POLR1D POLR1E POLR1G POLR2D POLR2E POLR3D POPDC1 PPA1 PPHLN1 PPIA PPIB PPIE PPIH PPIL4 PPIP5K2 PPM1L PPP1R10 PPP1R12B PPP2R1A PPP2R2A PPP2R2D PPP4R2 PPP4R4 PPP5C PRELID2 PRKAA1 PRKAR2A PRKCI PRKCSH PRKG1 PRKRIP1 PROSER3 PROX1 PRPF38A PRPF39 PRRG4 PRXL2A PSD3 PSMB2 PSMB5 PSMD11 PSMD12 PSME3IP1 PSME4 PSPC1 PTCH1 PTEN PTGES3 PTP4A3 PTPN13 PTPN14 PTPRG PTPRS PUM1 PUM2 PUM3 PUS1 PUS7 PUS7L PXMP4 PYCR3 QRSL1 R3HCC1L R3HDM2 RAB11FIP3 RAB11FIP4 RAB21 RAB39A RAB5A RABGAP1L RACK1 RAD1 RAD18 RAD50 RAD52 RANBP17 RAP1B RAPGEF5 RARA RARS2 RBBP4 RBBP7 RBBP9 RBFOX2 RBM12B RBM20 RBM26 RBM28 RBM3 RBM39 RBM48 RBM5 RBMX RBSN RC3H1 RCAN3 RCC1 RCC2 RCL1 RCN2 RDH13 REXO5 RFC2 RFC3 RFC4 RFWD3 RFX3 RHBDD1 RHEB RIF1 RILPL1 RIPOR2 RLF RMDN1 RMND5B RNASEH2A RNF114 RNF130 RNF213 RNF216 RNF24 RNF4 RNF8 RNFT2 RNPS1 ROBO1 ROBO2 RPAIN RPAP2 RPL12 RPL14 RPL19 RPL22 RPL23 RPL27A RPL28 RPL34 RPL35 RPL35A RPL37 RPL37A RPL38 RPL39 RPL5 RPL6 RPL7L1 RPP30 RPRD1A RPS16 RPS19 RPS2 RPS20 RPS3 RPS3A RPS4X RPS6 RPS6KB1 RPS8 RPS9 RPSA RPUSD3 RRP36 RRP7A RSL1D1 RSRC2 RUBCNL S100PBP SAMHD1 SART3 SCAF4 SCAF8 SCAMP4 SCIN SCMH1 SCO1 SDE2 SDHA SDHAF4 SDHC SEC24A SEC31A SELENOF SELENOO SENP6 SEPTIN2 SERBP1 SERGEF SERINC1 SETD5 SF3B3 SFPQ SFSWAP SFT2D2 SFXN1 SGO1 SGPP2 SGTB SH3RF3 SHISA8 SHOC2 SHTN1 SIDT1 SIM2 SIMC1 SINHCAF SIPA1L3 SIRAL2 SIRPA SKP1 SLBP SLC16A1 SLC16A10 SLC16A14 SLC17A5 SLC20A1 SLC20A2 SLC22A23 SLC25A27 SLC25A29 SLC25A3 SLC25A6 SLC26A2 SLC30A4 SLC30A5 SLC33A1 SLC35A3 SLC35D4 SLC35E2B SLC35E3 SLC35F1 SLC35F5 SLC38A1 SLC60A2 SLC68A1 SLC7A2 SLC9A7 SLIT2 SLK SMAD9 SMARCD2 SMC4 SMCR8 SMIM11 SMPD4 SMU1 SMYD4 SNAP23 SNAPC3 SNRNP40 SNRNP48 SNRPD1 SNRPD3 SNX1 SNX21 SNX22 SNX25 SOAT1 SOBP SON SOX13 SPAG9 SPATA24 SPC24 SPECC1 SPEN SPPL2A SPRING1 SPRYD4 SPRYD7 SPTBN2 SRD5A3 SREBF2 SRFBP1 SRP9 SRPK1 SRPK2 SRRM2 SRSF3 SS18 SSBP1 SSR1 SSR3 ST13 ST3GAL2 STAM STARD13 STAU1 STEEP1 STK32C STK35 STK38 STK4 STPG1 STT3A STX2 STXBP3 SUGT1 SUMF2 SURF4 SUV39H1 SUV39H2 SUZ12 SYAP1 SYMPK SYNJ2BP TAF13 TAF1B TAF1D TAF2 TAF8 TARDBP TASOR TASOR2 TBC1D13 TBCA TBCB TBCD TBX18 TCERG1 TCFL5 TCP11L1 TENT5A TET1 TFAP2A TFDP2 TGOLN2 THAP12 THEM4 THOC5 THRAP3 THUMPD2 TIAL1 TICRR TIGD1 TIMELESS TIMM29 TIMM50 TIMM8A TIPIN TLK2 TMED4 TMEM11 TMEM120B TMEM192 TMEM209 TMEM245 TMEM263 TMEM68 TMEM9 TMOD3 TMPO TMT1A TNFRSF10B TNFRSF13C TNPO2 TNRC18 TNRC6A TNRC6B TOM1L1 TOP2A TOP2B TOP3A TOP6BL TOR1AIP1 TP53I11 TPH1 TPP2 TPT1 TRAF2 TRAF5 TRAF6 TRIM27 TRIM41 TRIM65 TRMT2B TRNAU1AP TROAP TRPM7 TRPS1 TRPV2 TSEN2 TSR1 TTC19 TTC28 TTC5 TTC9C TTF2 TTYH3 TUBA1C TUBB TUBG2 TUSC3 TUT4 TVP23B TXNL1 UACA UBA2 UBAC2 UBC UBE2D2 UBE2D3 UBE2D4 UBE2E1 UBE2E2 UBE2E3 UBE2N UBE3C UBE3D UBIAD1 UBOX5 UBXN2A UBXN7 UCHL1 UCHL5 UCKL1 UGGT1 UGGT2 UGT8 UNG UNK UPF3A UQCRFS1 URI1 USF3 USP15 USP34 VCAN VDAC1 VEZT VHL VPS29 VPS36 VPS41 VPS53 VRK1 VSIG10 VTI1A WAC WDFY3 WDR12 WDR33 WDR4 WDR45B WDR73 WDR74 WDR77 WEE1 WLS WNK1 WRN WSB1 WWOX XIAP XPNPEP3 XPO1 XPO5 XPO6 XPO7 XRCC2 XRCC5 XTBD1 YAF2 YARS2 YBX1 YBX3 YIPF4 YME1L1 YTHDC1 YTHDC2 YTHDF2 YY1 ZBTB25 ZBTB35 ZC3H13 ZC3H4 ZCCHC4 ZDHHC20 ZEB1 ZEB2 ZFP14 ZFP30 ZFP64 ZFP69B ZFR ZFYVE9 ZKSCAN3 ZMYM1 ZMYM4 ZNF107 ZNF121 ZNF138 ZNF142 ZNF146 ZNF155 ZNF181 ZNF221 ZNF225 ZNF226 ZNF227 ZNF234 ZNF235 ZNF260 ZNF264 ZNF267 ZNF283 ZNF292 ZNF324B ZNF329 ZNF337 ZNF33A ZNF33B ZNF346 ZNF37A ZNF382 ZNF383 ZNF397 ZNF398 ZNF426 ZNF43 ZNF431 ZNF440 ZNF445 ZNF449 ZNF461 ZNF480 ZNF500 ZNF519 ZNF526 ZNF527 ZNF529 ZNF543 ZNF546 ZNF555 ZNF557 ZNF562 ZNF566 ZNF567 ZNF568 ZNF569 ZNF57 ZNF570 ZNF571 ZNF573 ZNF577 ZNF586 ZNF587 ZNF620 ZNF621 ZNF623 ZNF638 ZNF639 ZNF652 ZNF66 ZNF675 ZNF678 ZNF70 ZNF703 ZNF704 ZNF708 ZNF711 ZNF714 ZNF724 ZNF74 ZNF749 ZNF780B ZNF79 ZNF790 ZNF791 ZNF793 ZNF829 ZNF83 ZNF839 ZNF845 ZNF850 ZNF852 ZNF875 ZNF92 ZNFX1 ZNHIT6 ZRANB3 ZSCAN23 ZSWIM6 ZYG11A ZYG11B ZZZ3
